Paper: PMC4061518
Gene lists read by software from the paper's tables and supplementary files (Rummagene). Names were converted to human gene symbols, whatever the organism studied; row order is not kept.

Column: 1471-2350-15-62-S1.docx-1-Key_genes
Caption: a pediatric neurologist with experience in the clinical diagnosis of infantile spasms (Additional file **1**)  Additional file 1: Table S1Clinical characteristics of studying subjects in this study. Table S2. The primers for validation of rare CNVs by real-time PCR. Table S3. The primers for Sanger sequencing of MBD5 and ORC4 genes  Click here for file
Genes (17): BEX3, CHD1L, CWH43, FAM184A, HPRT1, MBD5, NRG3, PAFAH1B1, PMP22, PUDP, SHOX, SMYD3, SOS1, THSD7B, XRCC5, YAP1, ZFAT

Column: 1471-2350-15-62.pdf-2-Candidate
Genes (8): BEX3, CHD1L, HNRNPU, MBD5, NRG3, PAFAH1B1, PMP22, YAP1
